Paper: PMC5508252
Source: Rummagene, which extracts columns of genes from supplementary tables. Genes are given as human symbols even where the study used another organism, and not in the table's order.

Column: mp201684x3.xlsx-Table_S27-Unnamed_1
Caption: Click here for additional data file
Genes (1125): ABCA5, ABCB1, ABCB11, ABCC1, ABCC12, ABLIM3, ABTB2, ACAD10, ACER2, ACO2, ACOT7, ACSM6, ACTL9, ACTR3, ADAM22, ADAMTS12, ADAMTS17, ADAMTS4, ADARB1, ADARB2, ADCY2, ADCY3, ADCY7, ADGRB3, ADGRL2, ADGRL3, ADGRV1, ADK, AFF2, AGBL4, AGMO, AGPAT3, AHRR, AKT3, ALCAM, ALDH1A2, ALDH1A3, ALDH1L2, ALK, ALOX5, AMBRA1, AMFR, ANK2, ANK3, ANKDD1A, ANKFY1, ANKH, ANKRD11, ANKRD33, ANKRD44, ANKRD46, ANKS1B, ANXA3, AP1S3, AP3D1, APOBEC3B, APOBEC3C, APOBEC3D, APOL2, APP, ARAP1, ARHGAP15, ARHGAP22, ARHGAP25, ARHGAP26, ARHGAP28, ARHGAP6, ARHGEF17, ARHGEF25, ARID2, ARIH1, ARL2BP, ARMC6, ARPP21, ART3, ASAP2, ASIC2, ASTN2, ATF2, ATF7, ATL1, ATL3, ATP2B1, ATP5MC3, ATP6V1H, ATPAF2, ATXN1L, ATXN7L2, AUTS2, B3GALT5, B4GALNT1, BACH1, BAIAP3, BAK1, BANP, BCAR3, BCAS3, BCL9L, BICC1, BICDL1, BLOC1S3, BMF, BMPER, BOC, BRD3, BRF1, BRINP2, BROX, BTN3A3, BUB3, C10orf105, C10orf120, C11orf24, C12orf42, C1GALT1, C1QTNF5, C1QTNF7, C1QTNF8, C2orf68, C2orf78, C5orf34, C9orf153, CAB39, CACNA1A, CACNA1C, CACNA1E, CACNA2D2, CACNA2D3, CACNG2, CAMK4, CAMKV, CAMP, CAND2, CAPZB, CARD8, CASKIN1, CBFA2T2, CBFA2T3, CBFB, CC2D2B, CCDC102A, CCDC120, CCDC136, CCDC149, CCDC159, CCDC167, CCDC171, CCDC25, CCDC85A, CCDC90B, CCM2L, CCND2, CCNF, CCR7, CD2, CD247, CD44, CD96, CDC5L, CDH10, CDH13, CDH16, CDH18, CDH23, CDH4, CDH5, CDK14, CDKN3, CEBPG, CELF6, CES2, CFAP206, CFAP251, CFAP263, CFAP299, CFHR2, CHIT1, CHN2, CHST11, CIAPIN1, CIC, CKLF, CKS2, CLDN11, CLDN16, CLEC16A, CLOCK, CLTCL1, CLVS1, CMSS1, CMTM1, CNIH1, CNKSR2, CNNM3, CNNM4, CNPPD1, CNTN4, CNTN5, CNTNAP2, CNTNAP4, CNTNAP5, COA5, COL27A1, COL28A1, COL3A1, COL5A1, COL6A1, COL6A5, COLEC12, COLGALT2, CORIN, COX5B, COX6C, CPED1, CPLANE2, CPM, CPNE7, CPO, CRAMP1, CREB5, CRHR2, CRIM1, CRLS1, CRYBB3, CSGALNACT1, CSGALNACT2, CSHL1, CSMD1, CSMD3, CTDSPL, CTIF, CTNNA3, CTNND2, CTU1, CUBN, CUL3, CXCL10, CXCL11, CYB5B, CYP19A1, DAB1, DACT2, DAGLA, DCHS2, DCLK2, DCPS, DDR1, DDX42, DEDD2, DENND1A, DENND1B, DEPDC5, DERA, DGKI, DHX15, DHX35, DIAPH3, DIDO1, DIP2B, DLG2, DLL4, DMD, DNAAF8, DNAH3, DNAH8, DNAJA4, DNER, DOC2B, DOCK10, DOCK2, DOCK4, DOCK7, DOK5, DPP10, DPP6, DPP9, DPYD, DRD3, DSCAM, DSG3, DTHD1, DTNA, DTNB, DTWD1, DUS2, DUSP22, DYNC1H1, DYNC1I1, DYNC1I2, EBF1, EDNRA, EFNA5, EHBP1L1, EHMT1, EIF2B4, EIF2B5, EIF3G, EIF4A2, EIF5, EIPR1, ELL, ELOB, EMC8, EML6, ENOX1, ENPP6, ENTHD1, ENTPD1, ENTR1, EP300, EPB41L1, EPHA3, EPHA6, EPHB1, EPN2, ERAP2, ERF, ESPNL, ESR1, ESRRB, ESRRG, EXD3, EXOC4, EYA4, EYS, FAF1, FAM110B, FAM111B, FAM177B, FAM219A, FAM221B, FAM228A, FAM234A, FAP, FAT3, FBLN7, FBP1, FBRSL1, FBXO10, FBXO31, FBXW12, FBXW7, FBXW9, FCHO2, FCRL2, FGD4, FGF12, FGF23, FHIT, FHL5, FILIP1L, FLNB, FMNL3, FMR1, FNDC3B, FOXP2, FRAS1, FRMD4A, FRMD5, FRMD6, FSHR, FTO, FUBP1, GAB4, GABRB3, GABRP, GALNT10, GALNT13, GART, GAS2L2, GATAD2A, GBA3, GBP1, GDAP1, GFOD2, GFRA2, GH1, GID4, GINS2, GLCCI1, GLG1, GLIPR1, GLIPR1L2, GLRA1, GMDS, GPATCH2L, GPATCH8, GPC5, GPC6, GPM6A, GPR55, GRIK1, GRIN1, GRIN2B, GRIP1, GRXCR2, GSE1, GSK3A, GTF3C1, GTF3C5, GTPBP1, GYPC, GYS2, GZMB, H1-4, H2AC6, H2BC5, HBE1, HBG2, HCCS, HCST, HDLBP, HECW1, HECW2, HERC1, HHAT, HINT2, HMGB1, HNF4G, HRC, HS3ST6, HSFX1, HSFX2, HTR3A, HUS1, HYDIN, ICE1, IFNLR1, IGF1, IGF2BP3, IGSF11, IKZF2, IL17RD, IL1RAPL1, IL2RB, IL7, IMPDH1, INPP4B, INPP5A, INSYN2B, INTS1, IQCJ-SCHIP1, IQCN, IQGAP1, IRAK3, IRS2, ISYNA1, ITGA9, ITIH1, ITK, ITPKB, IZUMO4, JAKMIP1, JAKMIP2, JAZF1, KANSL1, KANSL1L, KASH5, KAT6B, KATNB1, KBTBD6, KCNAB1, KCNC2, KCNC4, KCNIP4, KCNJ10, KCNJ12, KCNJ15, KCNMA1, KCNN2, KCNQ1, KCNQ3, KCNQ5, KCNS3, KCNT2, KDM6A, KHDRBS2, KIAA1671, KIF11, KIF16B, KIF6, KIFC3, KLF5, KLF9, KLHDC4, KLHL13, KLHL14, KLHL30, KNCN, KNOP1, KRR1, KRT12, KRT20, KRT83, KRT86, KRTAP16-1, KRTAP17-1, LAMB2, LANCL3, LASP1, LDB2, LDLRAD4, LHFPL2, LHX5, LMAN1, LMF1, LMNA, LMO4, LPP, LRGUK, LRMDA, LRP1B, LRP4, LRP5, LRRC74A, LRRK1, LRRTM4, LRTM1, LSAMP, LTBP2, LTBP4, LUC7L2, LYPD6B, LYPLAL1, MACF1, MACO1, MACROD1, MACROD2, MAD1L1, MAGEB18, MAGEB5, MAGI2, MAMDC2, MAN1C1, MAP1B, MAP2K4, MAP2K5, MAP3K7, MAP4K5, MAPK1, MAPK11, MAPK8, MAPK8IP3, MAPRE3, MAPT, MARCHF1, MARCHF6, MARCHF8, MARF1, MAS1L, MAST4, MBD2, MBNL3, MCC, MCF2L, MCHR2, MDGA2, MDM2, ME1, MED6, MEGF10, MEIOB, MEPE, METAP1D, METTL13, METTL23, MEX3A, MFRP, MFSD11, MGA, MGAT4A, MICAL3, MICU3, MIDEAS, MINAR1, MINK1, MLLT1, MLXIPL, MMP26, MMP8, MOB3A, MORC1, MORN1, MPDZ, MPG, MSI2, MSRA, MST1R, MT1A, MT1E, MT1M, MTDH, MTFP1, MTHFS, MTMR14, MTMR2, MTMR3, MTMR7, MTUS1, MUC5B, MUSK, MYCBP2, MYH6, MYL3, MYLK4, MYMK, MYO16, MYO18B, MYO1D, MYO3A, MYO7A, MYRFL, NAV3, NCAM2, NCAN, NCAPD2, NCAPD3, NCKAP5, NCOA5, NDC80, NDST4, NDUFAF7, NECTIN1, NECTIN3, NEK4, NELL1, NF1, NFATC2, NFATC3, NFIA, NFIB, NFKBID, NFKBIZ, NINL, NIPAL2, NIPAL3, NIT2, NOD1, NOL10, NOVA1, NOVA2, NOX4, NPAS1, NPAS3, NPFF, NPR2, NPRL3, NPTN, NR1I2, NRAP, NRP2, NRXN1, NRXN2, NSRP1, NTM, NTN1, NTN3, NTNG1, NTRK3, NUDT3, NUGGC, NUP93, NXPH1, OBP2B, OC90, OPCML, OR10K1, OR1Q1, OR2A5, OR2AT4, OR51B4, OR51T1, OR52A1, OR6V1, OR8U1, OSBPL9, OTOF, OTOGL, OTUB1, OTUD6B, OTULINL, P2RY11, PACS2, PACSIN1, PAK5, PALM2AKAP2, PAM, PANX2, PAPPA2, PARN, PARP14, PARP15, PARP4, PARP6, PCDH11Y, PCDH9, PDCD6, PDE11A, PDE1C, PDE3A, PDE6C, PDE7B, PDE8B, PDGFRL, PDLIM1, PEMT, PEPD, PEX11A, PFKFB3, PGBDF, PGM5, PGPEP1, PHF20L1, PHKB, PIGP, PIK3R1, PIM1, PIP4K2A, PITPNA, PITPNM3, PKD1L1, PKHD1, PLA2G4D, PLAC1, PLB1, PLCB4, PLCG2, PLCH1, PLD5, PLEKHA6, PLIN1, PLXNA4, PLXNB1, PLXNB2, POGLUT1, POLR3H, POU2F2, POU6F2, PPAN, PPAN-P2RY11, PPARGC1A, PPFIA3, PPM1G, PPM1H, PPP1R10, PPP1R1C, PPP1R9A, PPP2R5E, PRAF2, PRDM2, PRDM6, PREX1, PRG2, PRKAR1A, PRKAR1B, PRKCA, PRKCB, PRKCE, PRKCH, PRKD1, PRKD3, PRKG1, PRKN, PRMT2IP, PRORP, PROS1, PRPF40B, PRRC2B, PRSS1, PSTPIP2, PTGFRN, PTK2, PTPRC, PTPRG, PTPRK, PTPRM, PTPRN2, PWP2, PXDN, QTMAN, RAB11FIP4, RAB23, RAB25, RAB7A, RAI14, RALY, RALYL, RANBP10, RAPGEF5, RASEF, RASGRF1, RASL10B, RBFOX1, RBFOX3, RBM19, RCAN2, RCN2, REC114, REDIC1, REG3G, RELN, RET, RETREG1, RETREG2, RFC4, RFX4, RGS12, RGS17, RGS6, RGS9, RHCE, RHOG, RIF1, RIGI, RIMS1, RIPK4, RIPOR1, RNF11, RNF144A, RNF157, RNF180, RNF181, RNF215, RNF26, RNF41, ROBO2, ROPN1B, ROR1, RP1, RPGR, RPGRIP1, RPGRIP1L, RPL37A, RPS6KA1, RPS6KA2, RPTOR, RSPRY1, RUNX2, RXRA, RYR2, SALL4, SAMD4A, SAMHD1, SAV1, SCARA5, SCEL, SCG3, SCHIP1, SCN8A, SCRT1, SDCCAG8, SDK1, SEC14L2, SEC24B, SECISBP2, SEMA5B, SERPINA12, SEZ6L, SGIP1, SGMS1, SGMS2, SH3KBP1, SH3PXD2A, SH3PXD2B, SH3RF2, SHB, SHISA6, SHKBP1, SIGLEC6, SKAP2, SKIC8, SLC10A7, SLC12A3, SLC12A4, SLC16A10, SLC17A3, SLC18A1, SLC20A2, SLC23A2, SLC24A3, SLC25A1, SLC25A21, SLC25A28, SLC25A42, SLC2A13, SLC35A1, SLC35F1, SLC37A3, SLC38A10, SLC4A4, SLC7A11, SLC7A14, SLC7A2, SLC7A6, SLC8A1, SLCO2B1, SLIT2, SLIT3, SMARCA4, SMC2, SMOC1, SNAPC4, SND1, SNTB2, SNX17, SNX29, SOD3, SON, SORBS1, SPAG16, SPAG8, SPDEF, SPDL1, SPECC1L, SPEF2, SPG21, SPOCK1, SPOCK2, SPON1, SPRR4, SPSB1, SPTBN1, SPTBN4, SPTSSB, SRGAP3, SRPK2, SRRM2, SRSF2, SSBP4, SSTR5, SSUH2, ST3GAL3, ST6GALNAC3, ST6GALNAC5, ST8SIA1, ST8SIA6, STAT6, STK11, STK3, STK38, STK38L, STRAP, STRN3, STRN4, STXBP1, SUFU, SUN2, SUPT16H, SUPT3H, SUPV3L1, SVEP1, SVOPL, SWSAP1, SYK, SYNDIG1, SYPL2, SYT1, SYT17, SYTL5, TAB1, TACC1, TACSTD2, TAFA1, TAFA5, TANC2, TARBP2, TAS2R60, TASP1, TBC1D16, TBC1D22A, TBC1D23, TBC1D24, TBC1D4, TBCA, TBCD, TBL2, TBX15, TCF20, TCF25, TCF3, TCF4, TDRP, TEDC2, TENM2, TERF2, TET1, TFAP2B, TGFBI, TGFBR3, TGM2, TGM3, TGM6, THAP2, THAP4, THSD4, THSD7A, TIAM1, TIGD7, TIMMDC1, TIMP2, TJP2, TLDC2, TLE3, TLE4, TLL2, TMCC2, TMED6, TMEFF2, TMEM131L, TMEM132B, TMEM150A, TMEM160, TMEM165, TMEM185A, TMEM229B, TMEM8B, TMEM9B, TMPRSS11B, TMPRSS13, TNFSF11, TNIK, TNKS, TNNI1, TPD52L2, TRAF3, TRAF7, TRAP1, TRAPPC6A, TRDN, TRERF1, TRIM10, TRIM15, TRIM24, TRIO, TRIP11, TRIT1, TRPC7, TSC2, TSG101, TSNARE1, TSPAN14, TSR3, TTBK2, TTC28, TTC3, TTC38, TTC7A, TTC7B, TTC9, TTLL2, TUBGCP5, TUSC3, TXNDC11, TXNDC16, TXNRD1, TYROBP, UFM1, UGT2B28, ULK4, UMPS, UNC13B, UNC50, UNC5D, UPK2, UQCR11, USH2A, USP10, USP13, USP19, USP39, USP46, UTP4, VAT1L, VBP1, VDR, VIP, VIPR1, VIPR2, VMP1, VPS13B, VPS35L, VPS53, VSIR, VWA5A, VWA8, WASF3, WDFY3, WDR27, WDR44, WDR45, WDR7, WFDC10A, WFDC9, WIPF1, WWC1, WWC3, WWOX, XIRP2, XPO7, XPOT, XYLB, XYLT1, YLPM1, ZBTB16, ZC3H12A, ZC3H18, ZCCHC7, ZFAND3, ZFPM1, ZNF12, ZNF143, ZNF175, ZNF263, ZNF438, ZNF500, ZNF503, ZNF513, ZNF532, ZNF622, ZNF750, ZNF774, ZNF780A, ZNF821, ZSCAN25, ZSWIM2

Column: mp201684x3.xlsx-Table_S29-Unnamed_3
Caption: Click here for additional data file
Genes (21): ANK2, ANKRD11, CACNA1C, CACNA2D3, CNTN4, CNTNAP2, CTNND2, CUL3, DMD, DSCAM, EHMT1, FMR1, GABRB3, GRIP1, KCNJ10, NF1, NRXN1, NTNG1, RELN, TSC2, VPS13B

Column: mp201684x3.xlsx-Table_S29-Unnamed_4
Caption: Click here for additional data file
Genes (22): ANK2, ANKRD11, CACNA1C, CACNA2D3, CNTN4, CNTNAP2, CTNND2, CUL3, DMD, DSCAM, EHMT1, FMR1, GABRB3, GRIN2B, GRIP1, KCNJ10, NF1, NRXN1, NTNG1, RELN, TSC2, VPS13B

Column: mp201684x3.xlsx-Table_S29-Unnamed_6
Caption: Click here for additional data file
Genes (10): ANK2, ANKRD11, CACNA2D3, CUL3, DSCAM, GABRB3, RELN, RIMS1, TRIO, WDFY3

Column: mp201684x3.xlsx-Table_S29-Unnamed_7
Caption: Click here for additional data file
Genes (11): ANK2, ANKRD11, CACNA2D3, CUL3, DSCAM, GABRB3, GRIN2B, RELN, RIMS1, TRIO, WDFY3

Column: mp201684x3.xlsx-Table_S29-Unnamed_9
Caption: Click here for additional data file
Genes (38): ADCY3, ADGRV1, ANK3, CAPZB, CDC5L, CDH23, CFAP251, CFAP263, CFAP299, DYNC1H1, EXOC4, HYDIN, MYO7A, NEK4, NINL, NRXN1, NUP93, PAM, PKD1L1, PKHD1, PPP1R9A, PRKN, RAB23, RP1, RPGR, RPGRIP1, RPGRIP1L, SDCCAG8, SEPTIN2, SPAG16, SPEF2, STK38L, SUFU, TCF4, TRIP11, TTBK2, ULK4, USH2A

Column: mp201684x3.xlsx-Table_S29-Unnamed_10
Caption: Click here for additional data file
Genes (39): ADCY3, ADGRV1, ANK3, CAPZB, CDC5L, CDH23, CFAP206, CFAP251, CFAP263, CFAP299, DYNC1H1, EXOC4, HYDIN, MYO7A, NEK4, NINL, NRXN1, NUP93, PAM, PKD1L1, PKHD1, PPP1R9A, PRKN, RAB23, RP1, RPGR, RPGRIP1, RPGRIP1L, SDCCAG8, SPAG16, SPEF2, STK38L, SUFU, TCF4, TRIP11, TTBK2, TUBGCP5, ULK4, USH2A

Column: mp201684x3.xlsx-Table_S29-Unnamed_12
Caption: Click here for additional data file
Genes (123): ABCA5, ADCY7, ADK, AHRR, AMBRA1, ANKFY1, ANKH, ANKRD11, AP1S3, AP3D1, APOBEC3C, ARHGAP26, ARHGEF25, ARID2, ARL2BP, ATF2, ATL3, BOC, CD44, CHST11, CIAPIN1, CNKSR2, CNNM3, COA5, CREB5, CSGALNACT2, CYB5B, DOCK10, DYNC1H1, EBF1, EHBP1L1, EIF4A2, EIF5, ENTPD1, ENTR1, EP300, FAM219A, FILIP1L, FUBP1, GID4, GINS2, GLG1, GPATCH8, GTPBP1, HCCS, HCST, HDLBP, HERC1, HUS1, INTS1, KBTBD6, KDM6A, KLF5, KLHDC4, KNOP1, KRR1, LDLRAD4, LMAN1, MAP2K5, MAP4K5, MDM2, MED6, MEX3A, MGA, MIDEAS, MSI2, NDUFAF7, NFATC3, NPFF, OTUD6B, PACS2, PDGFRL, PGPEP1, PHF20L1, PLCG2, PPP1R10, PPP2R5E, PTK2, PTPRM, PXDN, QTMAN, RETREG2, RIF1, RNF11, RSPRY1, SAMD4A, SAMHD1, SDCCAG8, SECISBP2, SGMS1, SLC12A4, SLC25A1, SLC37A3, SLC38A10, SNX29, SON, SPAG16, SPTBN1, SRPK2, SRRM2, SUPT16H, SUPT3H, SYT17, TAB1, TARBP2, TBC1D24, TCF4, THAP2, TIGD7, TLE3, TMEFF2, TMEM165, TNFSF11, TSC2, TTC3, TTC38, UFM1, USP13, USP46, VPS13B, WIPF1, XPOT, ZNF780A

Column: mp201684x3.xlsx-Table_S29-Unnamed_13
Caption: Click here for additional data file
Genes (125): ABCA5, ADCY7, ADK, AHRR, AMBRA1, ANKFY1, ANKH, ANKRD11, AP1S3, AP3D1, APOBEC3C, ARHGAP26, ARHGEF25, ARID2, ARL2BP, ATF2, ATL3, BOC, CD44, CHST11, CIAPIN1, CNKSR2, CNNM3, COA5, CREB5, CSGALNACT2, CYB5B, DOCK10, DYNC1H1, EBF1, EHBP1L1, EIF4A2, EIF5, ENTPD1, ENTR1, EP300, FAM219A, FILIP1L, FUBP1, GID4, GINS2, GLG1, GPATCH8, GTPBP1, HCCS, HCST, HDLBP, HERC1, HUS1, INTS1, KBTBD6, KDM6A, KLF5, KLHDC4, KNOP1, KRR1, LDLRAD4, LMAN1, MAP2K5, MAP4K5, MDM2, MED6, MEX3A, MGA, MIDEAS, MSI2, NDUFAF7, NFATC3, NPFF, OTUD6B, PACS2, PDGFRL, PGPEP1, PHF20L1, PLCG2, PPP1R10, PPP2R5E, PRRC2B, PTK2, PTPRM, PXDN, QTMAN, RETREG2, RIF1, RNF11, RSPRY1, SAMD4A, SAMHD1, SDCCAG8, SECISBP2, SGMS1, SLC12A4, SLC25A1, SLC37A3, SLC38A10, SNX29, SON, SPAG16, SPTBN1, SRPK2, SRRM2, SUPT16H, SUPT3H, SYT17, TAB1, TARBP2, TBC1D24, TCF4, THAP2, TIGD7, TLE3, TMEFF2, TMEM165, TNFSF11, TSC2, TTC3, TTC38, TUBGCP5, UFM1, USP13, USP46, VPS13B, WIPF1, XPOT, ZNF780A

Column: mp201684x3.xlsx-Table_S29-Unnamed_15
Caption: Click here for additional data file
Genes (11): ADK, ANKRD11, CD44, DOCK10, EP300, PXDN, SLC38A10, SYT17, TCF4, TSC2, VPS13B

Column: mp201684x3.xlsx-Table_S29-Unnamed_16
Caption: Click here for additional data file
Genes (12): ADK, ANKRD11, CD44, DOCK10, EP300, PXDN, SLC38A10, SYT17, TCF4, TSC2, TUBGCP5, VPS13B

Column: mp201684x2.xlsx-Table_S4-Table_S4_4C_primers_sequence_The_Illumina_adapter_tails_are_highlighted_in_red_forward_primers_and_blue_reverse_primers; mp201684x2.xlsx-Table_S5-Table_S5_Numbers_of_raw_excluded_mappable_and_mapped_4C_reads_for_each_viewpoint_and_sample
Caption: Click here for additional data file
Genes (7): ALDOA, KCTD13, LAT, MAPK3, MVP, SH2B1, TBX6
